Paper: PMC10511768 (part 2 of 2)
Gene lists read by software from the paper's tables and supplementary files (Rummagene). Names were converted to human gene symbols, whatever the organism studied; row order is not kept.

Column: Table_1.xlsx-Table_S10-Table_S10_Genes_contained_in_the_highest_correlated_modules_in_WGCNA
Caption: Click here for additional data file
Genes (837): ABCC8 ABCG2 ABHD14B ABHD17B ABLIM1 ACKR2 ACOX2 ACP3 ACSF2 ACSM3 ACTL10 ADA2 ADAM11 ADAMTS15 ADAMTS17 ADAMTS19 ADAMTS8 ADAMTSL1 ADGRB3 ADGRF3 ADH4 ADH6 AFF2 AFMID AGBL2 AK5 AKAP7 ALDH5A1 ALPL AMBP ANGPT1 ANGPTL7 ANK2 ANKRD16 ANKRD20A1 ANKRD37 ANKRD6 ANTXR1 AP1S3 APCDD1L APLP1 APOB APOBEC3G APOL1 ARFGEF3 ARHGAP15 ARHGAP22 ARHGAP33 ARHGEF19 ARHGEF5 ARID3A ARL9 ARMC12 ARMCX1 ARMH4 ARNT2 ARRDC4 ARSG ARSI ASAH2 ASF1B ASIC2 ATAD3C ATAD5 ATCAY ATF7IP2 ATP13A4 ATPSCKMT AVPR2 AXIN2 B3GALT2 B3GNT7 B4GALNT2 BACH2 BAIAP2L2 BAIAP3 BCL11A BCLAF1P2 BDH1 BDKRB2 BHLHE40 BHLHE41 BHMT2 BIRC5 BLNK BMP6 BORA BPNT1 BST2 BTBD8 BTD BTN3A1 BTN3A3 C16orf89 C17orf107 C1QTNF3 C1QTNF6 C1QTNF7 C1QTNF9 C2orf81 C9orf43 C9orf50 CABP1 CAMKK1 CAP2 CAPN15 CAPN6 CARD11 CARD16 CAVIN2 CAVIN4 CBS CCDC116 CCDC13 CCDC141 CCDC154 CCDC158 CCDC17 CCDC171 CCDC24 CCDC28A CCDC3 CCDC30 CCDC34 CCDC42 CCDC88B CCDC89 CCDC90B CCL3 CCL3L1 CCL3L3 CCL4 CCL4L2 CCL8 CCR5 CCR6 CD180 CD1C CD1E CD24 CD69 CD83 CDC45 CDC6 CDCA5 CDH24 CDHR1 CDKL2 CEACAM19 CEMIP CENPF CENPK CENPM CENPS-CORT CETN3 CFAP263 CFAP61 CGNL1 CHRNB2 CHST10 CIMIP2B CKMT2 CKS2 CLEC18C CLIC2 CLIC3 CMPK2 CMTM5 CNFN CNIH3 CNKSR2 CNPY4 CNTN3 COL21A1 COL4A6 COLEC12 COPG2 COPZ2 COQ8A CPEB1 CPLX1 CPNE4 CPO CPS1 CRABP1 CREB3L1 CRIM1 CRISPLD1 CRLF1 CRTAC1 CRY2 CSF2RA CSMD1 CTNS CTSH CX3CR1 CXCL10 CXCL12 CXCL9 CYBA CYP11A1 CYP17A1 CYP2S1 CYP4A11 CYP4F3 CYS1 DAB2 DAPK1 DAPL1 DCAF12L1 DCAF5 DCDC1 DCST2 DCT DDIAS DDO DEGS2 DEMA1 DENND6B DGLUCY DIRAS3 DKK2 DLEC1 DLG2 DLGAP5 DMAC1 DNAAF1 DNAH10 DNAH2 DNAH6 DNAI4 DNAI7 DNAJC25 DNAJC25-GNG10 DNAJC6 DNER DOCK3 DOK6 DPEP3 DPT DPYSL4 DRC11 DRC3 DSCAM DTL DUXA EBF4 ECEL1 ECM2 EDA2R EEIG2 EFCAB11 EIF4A2 EIF5AL1 ELAVL4 ELMOD1 EML1 ENO4 ENTREP1 EOMES EPB41L2 EPHB1 EPHX2 EPHX4 ERICH5 ERMAP ERV3-1 ESCO2 EXO1 F10 F2RL2 F2RL3 FAAH2 FAAP24 FAHD1 FAHD2B FAM110C FAM13C FAM169A FAM186B FAM47E FAM90A1 FANCG FAT2 FAXDC2 FBP1 FBP2 FBXO16 FCER1A FCRL5 FDXR FETUB FGF14 FGGY FHIT FNDC1 FOXD2 FOXRED2 FRAT1 FREM2 FRMD7 GABRA2 GAD1 GAL3ST3 GAL3ST4 GALM GALNT18 GALNT6 GALNT8 GAMT GAP43 GAREM1 GATB GBP4 GCKR GFRA3 GGTA1 GINS2 GLIPR1L2 GLIS1 GLRX5 GLS2 GLT8D2 GNAO1 GOLGA8K GOLGA8O GOLGA8R GP1BA GPC3 GPC6 GPHA2 GPLD1 GPR137C GPR143 GPR153 GPR26 GPR4 GPR68 GPR85 GREB1L GRIA2 GRID2IP GRIK1 GSG1L GSTA4 GSTM2 GSTM5 GXYLT2 H2AC25 H2BC11 H4C11 H4C3 HACD4 HAPLN1 HBA1 HBA2 HBB HBE1 HCFC1R1 HEPHL1 HFE HHAT HHIPL1 HLA-DQA1 HLA-DRB4 HLF HMCN1 HMGB3 HNMT HOMER2 HP HPD HS6ST3 HSFX2 HSH2D HSPB3 HTR4 HVCN1 HYDIN IER5 IFIT1 IFIT2 IFIT3 IFT88 IGSF22 IL12RB2 IL17D IL20RA IL32 ILDR2 IMPG1 INHA INSC INTU IQGAP3 IRX6 ISLR ITGA2 ITM2A JAM2 JDP2 KBTBD11 KCNB2 KCNIP2 KCNJ15 KCNK1 KCNK13 KCNK17 KCTD4 KIAA1217 KIAA1671 KIF18A KIF22 KIF6 KLF10 KLHL24 KLHL32 KLHL41 KLLN KNL1 KRABD1 KRT16 KRT17 KRT80 LAMA1 LAMC2 LAMP5 LASP1NB LBHD1 LEFTY2 LGALS2 LGALS3BP LGI1 LHFPL6 LIG1 LIMS3 LIPT1 LNP1 LOXHD1 LPAR6 LRMDA LRRC17 LRRC27 LRRC37A LRRC37A3 LRRC46 LRRC4C LRRC75A LRTOMT LSMEM2 LSP1 LTBP4 LUM LY6K M1AP MACROD1 MAGEE2 MAN1C1 MANBA MAP3K10 MAP7D2 MAPK10 MAPK13 MATK MATN2 MCF2L2 MCOLN3 MED12L MGARP MGAT4C MILR1 MISFA MISP3 MKS1 MLIP MMACHC MMP16 MMP2 MMP3 MNMIP1 MPPED2 MT1M MTFP1 MTTP MX1 MXD3 MXRA5 MXRA8 MYH10 MYL6B MYO15A MYO5B MYOC N4BP2L1 NAALADL2 NAV3 NCAPG NDNF NDRG4 NDUFA3 NDUFC2-KCTD14 NEFH NEGR1 NEIL3 NEK11 NHS NINJ2 NIPAL1 NLGN3 NLRC3 NLRP3 NMRK2 NNMT NOD2 NODAL NOS1 NOS2 NPAS2 NPC1L1 NPHP1 NPIPB3 NPPA NUDT17 NUF2 NUP210 NUSAP1 NUTM2D NWD1 NXNL2 OAS1 OAS2 OAS3 OBSCN ODAD4 OGN OLFML1 OPRL1 OSR2 OXER1 P2RX7 P2RY1 PAAF1 PAMR1 PAPPA PARS2 PCDHA12 PCDHA3 PCDHA7 PCDHB11 PCED1A PCP4 PCSK9 PCYOX1L PCYT1B PDE10A PDGFRL PEG10 PER2 PER3 PEX12 PGAP2 PGP PHEX PHKG1 PIERCE1 PIK3IP1 PIK3R2 PIR PIWIL2 PIWIL4 PKD1L2 PKP2 PLA2G4C PLB1 PLCXD1 PLCXD3 PLD4 PLEK PLK4 PMAIP1 PNMA3 PNMA8C POC1B-GALNT4 PODXL2 POP1 PPFIBP2 PPIP5K1 PPM1N PPOX PPP1R1C PPP1R36 PPP2R3B PRAM1 PRKAG3 PRKCZ PRTG PSRC1 PTCHD1 PTCHD4 PTGDR2 PTHLH PTN PTPN20 PTPRN2 PTPRR PYROXD2 QPRT RAB33A RAB40AL RAD51 RAD51B RAD54L RASL11B RBFOX3 RBM8A RCAN2 RECQL5 REXO1 RFX1 RGS11 RHBDL2 RHOBTB1 RIBC1 RILP RMI2 RNASEH2A RND2 RNF44 RPGRIP1 RPGRIP1L RPP25 RPP25L RPP40 RRM2 RSAD2 RSPH4A RTL3 RTP1 RTP4 RUNX1 SAA1 SAMD11 SAMD9L SCARB1 SCGB3A2 SCIMP SCN2A SCN3B SCN9A SCUBE2 SDSL SEMA4A SEMA4G SENP8 SEPSECS SERP2 SERPINA1 SERPINE2 SERPINI1 SFN SFRP4 SGCG SHISA2 SHISA3 SIGLEC10 SLC12A1 SLC12A7 SLC16A14 SLC16A8 SLC1A2 SLC1A7 SLC24A3 SLC24A4 SLC25A10 SLC25A18 SLC25A21 SLC25A34 SLC29A2 SLC2A12 SLC35E2B SLC44A3 SLC46A3 SLC4A5 SLC52A1 SLC5A3 SLC6A1 SLC6A8 SLC8A1 SLITRK5 SLN SMIM10L2A SMO SMOC1 SNCAIP SNX31 SOCS1 SOX13 SPACA9 SPATA18 SPATC1L SPDYE16 SPDYE5 SPEF2 SPIB SPRED3 SPRN SREBF1 SSC4D SSPN ST20-MTHFS STAT4 STX1A STYK1 SULT1C4 SYCE1L SYNGR3 SYNJ2BP-COX16 SYNPO2L SYT17 TAS2R4 TASL TBL1X TBL1Y TCP11L2 TCTN1 TDP1 TDRD1 TEK TENM3 TENT5C TFAP2A TFCP2L1 THEM6 THG1L THNSL1 THNSL2 THRB THSD1 THSD7B TICRR TLR5 TLR7 TMEFF2 TMEM116 TMEM132B TMEM141 TMEM143 TMEM218 TMEM231 TMEM35B TMEM42 TMEM91 TNFAIP6 TNFRSF10C TNFRSF11A TNFRSF6B TNFSF13B TNFSF14 TNFSF15 TNFSF18 TNFSF4 TNN TNR TOB1 TOGARAM2 TOP2A TP63 TPH1 TRANK1 TRIM22 TRIM34 TRIM61 TRIM74 TRMT9B TRNP1 TRPA1 TSPAN11 TSPAN33 TSPAN7 TSPYL6 TSSK3 TTC16 TTC34 TTC9B TTLL1 TUBB4A TXLNB TYMS UBE2C UBXN8 UCN2 USP35 USP51 VCAM1 VWA5A WASHC1 WDR17 WDR31 WDR54 WFIKKN2 WFS1 WHRN WIPF3 WNT3 WTIP WWOX XCL1 XG XYLB YRDC ZBTB32 ZC3HAV1L ZCCHC12 ZFHX2 ZFHX4 ZNF132 ZNF154 ZNF157 ZNF20 ZNF214 ZNF233 ZNF273 ZNF285 ZNF391 ZNF599 ZNF610 ZNF667 ZNF671 ZNF682 ZNF724 ZNF727 ZNF750 ZNF821 ZNF837 ZNF839 ZNF843 ZSCAN23

Column: Table_1.xlsx-Table_S10-Unnamed_1
Caption: Click here for additional data file
Genes (1233): AASS ABHD4 ABHD6 ABI3 ABI3BP ABRACL ACACA ACADL ACAP2 ACO1 ACOX2 ACP2 ACTA2 ACTC1 ACTN1 ACTN4 ADAM23 ADAMTS5 ADCY7 ADGRL2 ADGRL3 ADH1A ADH1B ADH1C ADH5 ADHFE1 ADIRF ADM ADRA2B ADSS1 AEBP2 AGPAT3 AGTR1 AHI1 AIF1 AIF1L AIMP1 AK1 AKAP1 AKAP17A AKAP6 AKR1C3 AKR1C4 AKTIP ALB ALDH1A1 ALDH1L1 ALDH6A1 ALDOC ALG5 ALOX5 AMIGO2 AMOT ANGPT1 ANKRD37 ANKS1A ANO1 ANTXR2 AOAH AOC3 AOX1 AP1B1 AP2S1 AP3M2 AP5M1 APBB1IP APOB ARCN1 ARHGAP1 ARHGAP20 ARHGAP4 ARHGAP45 ARHGAP9 ARHGEF10 ARHGEF12 ARHGEF28 ARHGEF5 ARHGEF9 ARIH2 ARL4C ARMCX3 ARPC3 ARPP19 ASAP2 ASPN ASXL3 ATG14 ATG3 ATL1 ATN1 ATOH8 ATOX1 ATP10D ATP13A1 ATP13A2 ATP1A2 ATP1B1 ATP2A2 ATP6V0D1 ATP6V1F ATP7B ATRX AURKB AUTS2 AVEN AXL B4GALT7 BACE1 BACE2 BAG3 BATF BAZ2B BBS1 BCAS3 BCKDHB BCL2L12 BCL6 BCOR BDH2 BEX3 BGN BHLHE41 BHMT2 BIN2 BIRC3 BLTP1 BMP1 BMPR1A BTC BTG3 BTK BTN3A1 C14orf132 C1QA C1QBP C1QTNF7 C1orf21 C2 C5 C8orf34 CA1 CA9 CACNA1C CACNA2D3 CADPS2 CALD1 CALM1 CAMK2G CAMLG CAND2 CAP2 CARD16 CARMIL1 CASP4 CAV1 CAV2 CCDC3 CCDC8 CCL2 CCL20 CCL3 CCL3L1 CCL4 CCL5 CCL8 CCNB1IP1 CCNB2 CCSER2 CD163L1 CD1C CD1D CD244 CD4 CD47 CD53 CD59 CD74 CD81 CD83 CDC20 CDCA8 CDH13 CDH2 CDIN1 CDIP1 CDK5RAP2 CDO1 CDS2 CDV3 CEBPD CENPM CEP126 CEP170B CEP70 CFAP263 CFL2 CGAS CHFR CHMP4C CHODL CHST1 CHST11 CHST13 CKMT2 CKS2 CLDND1 CLEC10A CLIC1 CLIC4 CLIP2 CLIP3 CLPTM1L CMTM7 CNDP2 CNPY3 CNTN1 CNTN4 CNTNAP3 COBLL1 COL13A1 COL21A1 COL4A5 COL5A2 COL6A2 COL8A1 COL8A2 COLGALT2 COMMD9 COPRS CORO2A COTL1 COX16 CPE CPNE4 CPS1 CPVL CRIM1 CRIPT CRLF1 CRTC3 CRYAB CRYZL1 CSDE1 CSF1R CSK CSNK2A2 CSRP1 CTDP1 CTNNAL1 CTPS1 CTPS2 CTR9 CTSH CXCL1 CXCL5 CXCR4 CXXC4 CYBA CYBB CYBRD1 CYP1B1 CYP4B1 CYRIB CYTH1 CYTH3 CYTH4 CYTIP DAAM1 DAG1 DBN1 DBNL DBP DBR1 DCBLD2 DCK DDAH1 DDIT4 DDIT4L DDX1 DDX28 DDX39A DEF6 DENND1C DEPP1 DGKI DIP2C DIRAS3 DIXDC1 DKK3 DLC1 DLG5 DMKN DNAJB4 DNAJB5 DNER DOCK2 DOK2 DORIP1 DPYSL3 DSN1 DSTN DUSP16 DUSP8 DYNC1H1 DYNC1I1 DYNC1LI2 E2F2 EBF1 EBP ECM2 ECRG4 EDEM1 EDEM2 EDIL3 EDN2 EDNRA EFCAB14 EFEMP1 EFEMP2 EFHD1 EFHD2 EFNA1 EFNB2 EHD3 EID1 EIF2B2 ELF2 ELOVL4 EML1 EML4 ENPP1 ENPP4 ENPP5 ENTREP3 EPM2A EPS8L2 ERBB2 ERMN ERRFI1 ESD ESR1 EVC EVI2A EVI2B EXD2 EXOC6B EXT1 F2R FAM110A FAM13A FAM168A FAM174C FAM180A FAM50B FAM53B FAM8A1 FANCC FANCG FAXDC2 FBLIM1 FBLN5 FBXL14 FBXL2 FBXO21 FBXO3 FBXO32 FBXO6 FCAR FCER1A FCGBP FCGRT FCHO1 FCN1 FEM1A FEN1 FER FERMT2 FERMT3 FGD3 FGF13 FGFRL1 FGR FHIP2A FHL1 FHL5 FHOD3 FILIP1 FKBP7 FMO2 FMOD FNDC5 FOS FOXC1 FOXC2 FOXD1 FOXN3 FOXO1 FOXRED1 FOXS1 FRAT1 FRAT2 FRK FRMD6 FRMD8 FRZB FSTL1 FUCA1 FXR1 FXYD5 FYCO1 FYRD1 GAA GABBR1 GABPB2 GABRR1 GADD45A GADD45B GAK GAREM1 GARNL3 GATA6 GATM GBP2 GBP5 GCA GCNT1 GDF10 GEM GGA2 GGT1 GHR GIT2 GJA1 GLDN GLRB GLS GMDS GMIP GMPPB GNA11 GNAI1 GNAZ GNG12 GNRH1 GOLGB1 GOLIM4 GPR160 GPR183 GPR65 GPRC5A GPRC5C GPSM3 GRAMD2B GRIA2 GRK3 GRK5 GSN GSTM3 GSTO2 GTF2H2 GTF3A GTF3C6 GUCY1A1 GULP1 GYG1 GZMB H2BC12 H2BC21 HACD1 HADH HBQ1 HCK HCLS1 HCST HDAC11 HDGFL3 HDHD5 HEPH HERC2 HES1 HEY1 HEY2 HIBCH HILPDA HLA-B HLA-C HLA-DMA HLA-DMB HLA-DOA HLA-DPA1 HLA-DPB1 HLA-DQA1 HLA-DQB1 HLA-DRA HLA-DRB4 HLF HMG20A HMGA1 HNRNPH3 HOXA4 HOXA5 HOXB3 HOXC6 HPS6 HRH1 HS3ST1 HSFX1 HSPA1B HSPA2 HSPA4L HSPB7 HSPB8 HSPBAP1 HTR2A HTRA1 HTRA3 ID4 IDO1 IFI44 IFNGR1 IGSF6 IKBKB IKBKE IKBKG IKZF1 IL10 IL10RA IL13RA2 IL1B IL4R ILK IMMP2L INPP5D INPP5J INSIG2 IRAG1 IRF1 IRF4 IRF5 IRF7 IRF8 IRS1 IRX1 ISCA1 ISCA2 ISG15 ITGA1 ITGA11 ITGA4 ITGA5 ITGA8 ITGB1BP2 ITGB2 ITGB7 ITGBL1 ITIH4 JAG1 JAM3 JAML JARID2 JPH2 JPT1 KANK1 KATNB1 KCNA5 KCNAB1 KCND1 KCNE2 KCNE4 KCNIP3 KCNK1 KCNN4 KCNS3 KCTD10 KCTD3 KCTD5 KCTD9 KDSR KIAA1191 KIDINS220 KIF1C KIF2C KIRREL1 KLC2 KLF15 KLF8 KLF9 KLHL36 KLHL6 KMO KMT2E KRT17 KTN1 LAMC1 LAMP3 LAPTM4A LARGE1 LASP1 LAT LAT2 LBR LCP1 LCP2 LDB3 LEFTY2 LEP LEPROT LGALS9 LGI1 LGR6 LIMS2 LIMS3 LMAN2L LMBR1 LMCD1 LMO7 LMOD1 LOX LOXL1 LPP LPXN LRFN3 LRIG1 LRP10 LRP11 LRRC1 LRRC17 LTBP1 LTBP2 LTC4S LY86 LY96 LYL1 LYN LYPLA1 LYZ MACF1 MAD2L1BP MAF MAMDC2 MAN2A1 MAN2B1 MAOA MAOB MAP1B MAP2 MAP2K2 MAP3K20 MAP3K6 MAP4K2 MARCKS MARCO MARVELD1 MBIP MCM2 MDC1 MECOM MED25 MEIS1 MEMO1 MFAP4 MFGE8 MGP MGST3 MICA MICB MID1 MIER1 MIPOL1 MKX MMAA MMP25 MMP3 MMP9 MN1 MORC4 MORF4L2 MPEG1 MPL MPZL2 MRAP2 MRPS23 MS4A6A MSRB2 MTA3 MTCH2 MTFP1 MTURN MTUS1 MTUS2 MX2 MXI1 MYD88 MYH10 MYH11 MYH9 MYLK MYO1B MYO1C MYO7A MYO9A MYOC MYOZ1 MYOZ3 NAA30 NAB1 NAGK NAGPA NAIP NAP1L2 NAP1L3 NAP1L5 NAPA NAV2 NBR1 NCALD NCF1 NCF4 NCKAP1 NCKAP1L NDEL1 NDRG3 NECAB3 NECTIN3 NEDD4 NEGR1 NENF NEO1 NET1 NEU1 NEXN NFE2L3 NFIA NFIL3 NFKB1 NFKBIE NHS NIPA2 NIPSNAP3B NKD1 NLGN1 NLRP3 NMRAL1 NOP10 NOP16 NOX4 NPEPPS NPHP3 NPR1 NPTX2 NPTXR NQO1 NR1D1 NR2C2 NR2F2 NRROS NSL1 NT5M NTAN1 NTF3 NTRK3 NUAK1 NUCKS1 NUDT11 NUDT4 OAS2 OAT OAZ1 OCRL OGN OMD ORAI2 OSBP P3H3 PACSIN2 PALM2AKAP2 PAM PARVA PARVG PAWR PBX1 PBX4 PCCB PCDH10 PCDH7 PCDHB12 PCDHB14 PCDHB15 PCDHB4 PCDHB5 PCGF2 PCK2 PCLAF PCSK1 PCSK5 PCTP PDE4D PDE6B PDE8B PDGFA PDGFD PDGFRA PDIA4 PDLIM3 PDLIM7 PEG3 PELI2 PERP PFKM PFKP PFN2 PGAP6 PGD PGM1 PGR PGRMC1 PGRMC2 PHF13 PHGDH PHLDB2 PHYH PIAS3 PIK3AP1 PIK3C2A PIK3CD PINK1 PIP5K1C PIR PISD PITPNB PKD2 PLA2R1 PLCE1 PLCL1 PLEK PLGRKT PLN PLPP3 PLS3 PMAIP1 PMEPA1 PMF1 PNMA2 POLD1 POLG POLM POMC PON2 PPDPF PPL PPP1R14A PPP1R3C PPP2CB PPP2R5E PPP3CB PRCC PRDM1 PRDM4 PRDX6 PRELP PRG4 PRICKLE2 PRKAR1A PRKAR2B PRKCB PRKCD PRKCZ PRKD1 PRKG1 PRKRA PRMT5 PRMT6 PROM1 PROS1 PRRT1 PRRX2 PRUNE2 PSIP1 PSMB10 PTBP2 PTCRA PTGER3 PTGS2 PTK2 PTPN13 PTPN2 PTPN21 PTPN6 PTPN7 PTPRG PTRH2 PTTG1 PTTG2 PWWP2B PXDN PYGB RAB11B RAB11FIP2 RAB11FIP5 RAB22A RAB23 RAB2B RAB34 RAB4A RAB5IF RAB8A RAB9B RABGAP1 RAI2 RAMP1 RANBP1 RAP1GAP2 RARB RASA2 RASSF2 RASSF7 RBFOX2 RBMS3 RCAN2 RCC2 RCN2 RENBP RERE RERG RFTN2 RGMA RGN RGS10 RGS17 RGS5 RHBDF1 RHOBTB3 RHOG RHOT2 RIC8B RIPK3 RIPK4 RNASE1 RNASE4 RNASE6 RNASET2 RNF125 RNF146 RNF24 RNPEP RNPEPL1 ROR1 RPA2 RPA3 RPS6KA1 RRAD RRM1 RSF1 RTN1 RUBCNL RUFY3 RUNDC3B RUNX3 RYR2 RYR3 SAMSN1 SAP18 SATB2 SAV1 SBDS SCAMP3 SCARA3 SCHIP1 SCMH1 SCO2 SDC3 SDC4 SEC23A SEC24C SEC31A SELENOP SELENOT SELPLG SEMA4D SERINC3 SERPINB1 SETBP1 SETMAR SFT2D1 SFTPD SGCB SGCG SGK1 SGPL1 SH2B3 SH2D2A SH3BGR SH3BP1 SH3BP4 SH3KBP1 SH3RF2 SH3TC1 SHC4 SHROOM3 SIAH2 SIGLEC10 SIGLEC11 SIRT7 SLA SLAIN2 SLAMF7 SLAMF8 SLC12A2 SLC12A4 SLC12A7 SLC12A9 SLC14A1 SLC16A4 SLC16A9 SLC17A9 SLC1A7 SLC22A5 SLC24A3 SLC25A12 SLC25A4 SLC25A6 SLC27A3 SLC2A10 SLC2A12 SLC2A6 SLC37A1 SLC37A3 SLC41A3 SLC44A1 SLC5A3 SLC6A12 SLC6A3 SLC75A1 SLC9A9 SLCO2B1 SMAP1 SMARCA1 SMARCA2 SMARCD3 SMOC2 SMYD2 SNTA1 SNTB2 SNX11 SNX25 SNX6 SNX7 SNX8 SOD2 SOD3 SORBS1 SORBS2 SOST SPAG5 SPARCL1 SPEG SPEN SPHK1 SPHK2 SPN SPRY1 SPRY4 SPRYD7 SQLE SRP19 SRPX SRRT SS18L2 SSBP2 ST3GAL2 STAC STBD1 STEAP2 STK10 STK26 STK4 STMN1 STRADA STRADB STS STX11 SUCLA2 SUGCT SULT1A1 SULT1A2 SUN1 SV2A SVIL SYK SYNC SYNM SYNPO2 SYTL3 SYTL4 TACC1 TACC2 TACC3 TAF9B TAP1 TAPBP TARBP1 TARBP2 TBC1D22A TBCC TBP TC2N TCEA3 TCEAL2 TDG TDO2 TEAD3 TEAD4 TEF TES TFAM TFB2M TFIP11 TGFA TGFBR3 THAP10 THBS2 THEMIS2 THOP1 THRA THRB THUMPD2 TINAGL1 TJP1 TLL1 TLN2 TM2D3 TMC6 TMC8 TMEM176B TMEM237 TMEM242 TMEM245 TMEM37 TMEM47 TMEM63A TMEM8B TMEM9B TMTC1 TNFAIP3 TNFRSF18 TNFRSF21 TNS1 TOP2A TOR1AIP1 TOR2A TOR3A TPBG TPM3 TRADD TRAK2 TREX2 TRIB1 TRIB3 TRIM11 TRMT6 TRO TRPC1 TSC22D1 TSPAN2 TSPAN8 TSPAN9 TSPYL1 TSR2 TTC3 TTYH2 TWIST1 TWSG1 TXNRD1 UBE2T UBXN11 UCP2 UGGT2 UNC119 UNC13B UROS USF2 USP10 USP13 USP18 USP35 UST VAMP2 VAMP8 VAV1 VAV3 VCL VDAC2 VENTX VLDLR VNN2 VPS16 VWA8 WARS1 WAS WASF1 WASF3 WASHC3 WASL WBP4 WDR19 WWP2 XG XPA YAP1 YBX3 ZBED1 ZBED4 ZBTB20 ZBTB4 ZBTB8A ZC2HC1A ZC3H7A ZDHHC12 ZFAND3 ZFHX3 ZFHX4 ZFYVE9 ZHX1 ZIC1 ZNF10 ZNF23 ZNF24 ZNF280B ZNF281 ZNF34 ZNF442 ZNF462 ZW10

Column: Table_1.xlsx-Table_S14-Unnamed_1
Caption: Click here for additional data file
Genes (82): ACTA2 ADA2 ADAMTSL1 AIF1 ALPL APOB BLNK BTD BTK C2 COL6A2 CRYAB CSF1R CYBA CYBB DAG1 DDIT4 DEF6 DOCK2 EFEMP2 ENPP1 FBLN5 FCHO1 FHL1 FOS FOXC1 FUCA1 GAD1 GATA6 GCKR GHR GJA1 GLS GRIA2 HBA1 HBB HFE HLA-B HLA-DMA HLA-DPA1 HLA-DPB1 HLA-DQA1 HLA-DQB1 HLA-DRA ID1 IRF4 JAG1 JAM3 JPH2 LAMC2 LEP LGI1 LMOD1 LOX LTBP1 MAF MGP MICA MMP2 MMP9 MYH11 MYLK NCF1 NLRP3 OAS1 PDGFRA PHGDH PIK3CD PKD2 PRDM1 RYR2 SBDS SCN9A SEMA4D SLC2A10 SOST TAP1 TLR7 TNFAIP3 TNFRSF6B TWIST1 UCP2

Column: Table_1.xlsx-Table_S15-Unnamed_2
Caption: Click here for additional data file
Genes (10): CYBB HLA-B HLA-DMA HLA-DPA1 HLA-DPB1 HLA-DQA1 HLA-DQB1 HLA-DRA LOX MMP9

Column: Table_1.xlsx-Table_S15-Unnamed_4; Table_1.xlsx-Table_S15-Unnamed_6
Caption: Click here for additional data file
Genes (7): HLA-B HLA-DMA HLA-DPA1 HLA-DPB1 HLA-DQA1 HLA-DQB1 HLA-DRA

Column: Table_1.xlsx-Table_S16-Unnamed_1
Caption: Click here for additional data file
Genes (9): ADAMTSL1 ALPL BLNK FOS HBB HLA-DQB1 JPH2 LMOD1 RYR2

Column: Table_1.xlsx-Table_S16-Unnamed_2
Caption: Click here for additional data file
Genes (43): ACTA2 ADAMTSL1 AIF1 ALPL APOB BLNK BTK C2 CRYAB CYBB DAG1 DEF6 DOCK2 ENPP1 FOS FUCA1 GATA6 GHR GLS GRIA2 HBB HLA-B HLA-DPA1 HLA-DQB1 HLA-DRA IRF4 JAM3 JPH2 LMOD1 MAF MGP MMP9 MYH11 MYLK NCF1 PHGDH PIK3CD PKD2 RYR2 SLC2A10 TNFAIP3 TNFRSF6B TWIST1

Column: Table_1.xlsx-Table_S16-Unnamed_3
Caption: Click here for additional data file
Genes (16): ADAMTSL1 ALPL APOB BLNK BTD CYBB GHR GRIA2 JPH2 LMOD1 MGP MMP2 MYLK NLRP3 PDGFRA PHGDH

Column: Table_1.xlsx-Table_S16-Unnamed_4
Caption: Click here for additional data file
Genes (5): ADAMTSL1 ALPL BLNK JPH2 LMOD1

Column: Table_1.xlsx-Table_S17-Table_S17_TFs_regulating_hub_IADEGs
Caption: Click here for additional data file
Genes (50): AHR APEX1 ATF2 CBFB CEBPB CEBPD CREM CRX ELK4 ESR1 ETV4 FOS FOXF1 FOXJ1 GLI2 HMGA1 IRF8 JDP2 JUND LEF1 LTF MAPK14 MAX MYC MYOG NFIA NFIC NFYA NR3C1 NR4A2 NR5A1 PGR POU2F1 RBPJ RUNX1 RUNX2 RXRA SMAD4 SMARCA2 SND1 SPI1 SREBF1 STAT5B TCF4 TF TFAP2A USF1 USF2 XBP1 YY1

Column: Table_1.xlsx-Table_S17-Unnamed_1
Caption: Click here for additional data file
Genes (6): ALPL BLNK HLA-DMA HLA-DQB1 HLA-DRA JPH2

Column: Table_1.xlsx-Table_S18-Unnamed_1
Caption: Click here for additional data file
Genes (5): ALPL BLNK HLA-DQB1 HLA-DRA JPH2
